Paper: PMC5402180
Gene lists read by software from the paper's tables and supplementary files (Rummagene). Names were converted to human gene symbols, whatever the organism studied; row order is not kept.

Column: CJP2-3-139.nxml--Variable
Caption: distribution of these IHC biomarkers across the 53 MLA under evaluation. Upon histology, cluster **1**  Immunohistochemistry data according to unsupervised clustering 1 to 3TTF1MUC1CDX2CK20MUC2MUC6MUC5ACSynaptophysinChromogranin AERPgRALKVimentinHNF4‐aphaCK7
Genes (8): MUC6, MUC2, CDX2, TTF1, MUC1, MUC5AC, ALK, KRT7
